Gene lists read by software from the paper's tables and supplementary files (Rummagene). Names were converted to human gene symbols, whatever the organism studied; row order is not kept.

Genes (5): TNFRSF1A, IL12B, IL1R1, IL10RB, IL6
Column: v1.xml-Table_1-Gene_Function

Genes (7): IL10RA, TNFRSF1B, IL12RB2, IFNB1, IL1RN, IL2RA, IL6
Column: v1.xml-Table_2-Gene_Function

Paper: PMC2610683
